Source: Rummagene, which extracts columns of genes from supplementary tables. Genes are given as human symbols even where the study used another organism, and not in the table's order.

Genes (107): ACSL3, ADPGK, AGPAT2, ANOS1, ANTXR1, APP, ASAH1, ATP1A1, ATP2A2, ATP2B1, ATP9A, B2M, B4GALT1, BACE2, BLOC1S5, CALR, CD9, CD99L2, CHPT1, CMTM4, CMTM6, CMTM8, CNNM3, CNOT9, COMT, CPE, CTSB, CTSC, DDR1, DGAT1, DNAJC3, DONSON, DSC2, DSG2, ENPP2, FAM3A, FAM8A1, FRAS1, GALNT1, GALNT13, GGH, GOLM2, GTF3C1, GUSB, HACD1, HMGCR, HSD17B12, ITM2C, ITPR1, JAGN1, KDELR2, LAMA4, LAMB1, LAMC1, LDLRAD3, LGR4, LRRC8C, M6PR, MGAT4B, MICU1, NAXE, NECTIN2, NEO1, NOMO2, NQO2, NXPH4, PCDH7, PDE3B, PLPP6, PLXNA1, PPP2R1A, PRAF2, PRKD1, PSMD1, PTPRG, PTPRK, RCN1, RCN2, REEP3, RNF130, RYK, SCAMP2, SEC63, SEMA6A, SERINC3, SGCE, SIAE, SLC35B1, SLC36A4, SLC38A6, SLC39A10, SLC9D1, SPPL2A, SULF2, TMEM132A, TMEM64, TMTC1, TOMM20, TPP1, TSPAN3, TSPAN33, TUSC3, TXNDC12, TXNDC5, XK, ZDHHC16, ZDHHC24
Column: pbio.1002277.s004.xlsx-RIDD-TREX293-S2-Unnamed_15
Caption: “RIDD” trend in islets were analyzed by the DAVID GO program and presented in **S4 Data**  mRNAs overlapping between our islet mRNA-Seq, XBP1 chromatin immunoprecipitation sequencing (ChIP-Seq), and RIDD studies.(XLSX)  Click here for additional data file

Paper: PMC4607427
